Gene lists read by software from the paper's tables and supplementary files (Rummagene). Names were converted to human gene symbols, whatever the organism studied; row order is not kept.

Genes (25): PATZ1 CEBPA EP300 TLE3 MPZL2 UCP1 CLSTN3 DIO2 PCNA CD36 FABP4 ELOVL3 E2F3 KLF4 CFD PLIN1 ADIPOQ GTF2I JUNB AQP7 ATF1 PRDM16 CDC20 CEBPB CIDEA
Column: 41467_2024_52917_MOESM1_ESM.pdf-1-PRIMER

Paper: PMC11447024
